Paper: PMC13489951 (part 5 of 9)
Source: Rummagene, which extracts columns of genes from supplementary tables. Genes are given as human symbols even where the study used another organism, and not in the table's order.

Column: 41586_2026_10703_MOESM3_ESM.xlsx-ST9-Unnamed_45
Genes (1728): A4GALT, AACS, ABCA1, ABCA6, ABCA8, ABCB11, ABCB5, ABCC1, ABHD2, ABHD5, ABHD6, ABLIM2, ABR, ABRA, ABTB2, ABTB3, ACAP2, ACIN1, ACKR3, ACOT12, ACP5, ACP7, ACSL1, ACSL3, ACTG1, ACTL7B, ACTL9, ACTMAP, ACTN1, ACTN4, ACTR3, ACVR2A, ACVRL1, ADA2, ADAM19, ADAM7, ADAMTSL1, ADCY8, ADD1, ADGRD1, ADGRE1, ADGRG1, ADGRG3, ADGRL3, ADISSP, ADORA2A, ADORA3, ADRA1D, ADRA2A, ADTRP, AFF1, AFF4, AGFG1, AGO2, AGRP, AGTPBP1, AGTRAP, AHR, AK4, AK5, AKAP13, AKR1C4, AKR1E2, AKT3, ALDH2, ALG10B, ALOX5, ALOX5AP, ALPG, ALPK1, AMN, AMPD3, AMZ1, ANAPC7, ANGPT4, ANKDD1A, ANKDD1B, ANKRD22, ANKRD55, ANO10, ANO4, ANPEP, ANXA11, ANXA2, ANXA3, AP1AR, AP1M2, AP3S2, AP5B1, APBA2, APBB1IP, APBB2, APH1B, APLP2, APOA1, APOBEC1, APOBEC3A, APOL3, APP, APTX, AQP6, AQP8, AQP9, ARAP1, AREG, AREL1, ARFGEF2, ARHGAP12, ARHGAP25, ARHGAP26, ARHGAP27, ARHGEF10L, ARHGEF2, ARHGEF28, ARHGEF7, ARID1A, ARID1B, ARID5A, ARK2N, ARL4C, ARL5A, ARMC2, ARRDC4, ARSG, ASAH2, ASB1, ASCC1, ASF1B, ASIC2, ASIP, ASXL2, ATAD1, ATF7IP2, ATG7, ATOSB, ATOX1, ATP10B, ATP12A, ATP2A2, ATP6V0D2, ATP6V1E2, ATP6V1G1, ATP6V1G3, ATP6V1H, ATPAF2, ATXN1, ATXN10, AVPI1, AZIN2, BACH1, BACH2, BANK1, BANP, BBX, BCAR3, BCAT1, BCL10, BCL11A, BCL2A1, BCL2L10, BCL6, BDNF, BEND6, BIN1, BLM, BLOC1S2, BMAL1, BMP10, BMP8B, BMPER, BNIP3L, BRI3, BSCL2, BTBD19, BTBD9, BTG1, BTG2, C10orf105, C10orf95, C11orf91, C14orf180, C16orf78, C17orf107, C19orf12, C1QA, C20orf203, C5AR1, C5AR2, C6orf62, C8orf34, CA10, CA4, CABCOCO1, CABLES1, CABP1, CACNA2D3, CACUL1, CALCRL, CAMK1, CAMK2D, CAMKK1, CAMKK2, CAMSAP1, CAPN11, CAPN3, CAPNS1, CAPNS2, CARD19, CARMIL1, CARS2, CASP12, CAST, CASZ1, CBFA2T3, CBLB, CCDC12, CCDC170, CCDC57, CCDC81, CCDC86, CCDC88C, CCDC92, CCDC93, CCL1, CCL2, CCN4, CCN6, CCND2, CCNJL, CCNY, CCR1, CCR2, CCR7, CD101, CD14, CD163, CD180, CD200R1L, CD22, CD276, CD28, CD300E, CD300LB, CD300LD, CD36, CD3E, CD40, CD82, CD86, CD93, CDA, CDC42, CDC42SE2, CDCA4, CDCP1, CDCP2, CDH11, CDH23, CDH26, CDH6, CDK14, CDK17, CDK5R1, CDK5RAP1, CDK5RAP2, CDK6, CDKN2B, CDKN3, CDS2, CDT1, CEACAM16, CEACAM19, CEBPA, CELA2A, CELF1, CELF2, CELF4, CELF6, CEMIP2, CEP19, CEP295, CEPT1, CERT1, CFAP20DC, CFAP99, CGRRF1, CHDH, CHN2, CHRDL2, CHST11, CHST12, CHST15, CHST2, CIAO2A, CIMAP1B, CISD2, CKAP2L, CKAP4, CLEC17A, CLEC18B, CLEC1A, CLEC3B, CLEC4E, CLEC6A, CLEC7A, CLIP4, CLK3, CLMN, CLNK, CLTC, CLUL1, CMIP, CMTM4, CNGB1, CNIH3, CNKSR3, CNOT11, CNPY2, CNR2, CNRIP1, COA7, COG3, COL6A3, COL8A2, COLEC12, COLGALT1, COLQ, COPG1, COPRS, COPS8, COPZ1, CORO1C, COTL1, CPA6, CPD, CPEB4, CPED1, CPLX2, CPM, CPNE2, CPNE3, CPOX, CPQ, CPSF2, CPT1A, CR1, CR2, CREB1, CREG1, CREG2, CRISPLD2, CRLF3, CRP, CRY2, CRYBA1, CRYGA, CRYGS, CRYL1, CSF1R, CSGALNACT1, CST7, CTLA4, CTNND2, CTPS1, CTSB, CTSD, CTSH, CTSK, CTSL, CTTN, CUBN, CUL3, CUX2, CX3CR1, CXCL13, CXCL16, CXCR6, CYB561, CYB5A, CYB5R4, CYP17A1, CYP1B1, CYP24A1, CYP26A1, CYP26B1, CYP27C1, CYP3A7-CYP3A51P, CYP4F3, CYRIA, CYTH4, CYYR1, DAAM1, DAD1, DAGLA, DAGLB, DAO, DAP, DAPK1, DAPK2, DARS1, DAZAP2, DBNDD1, DCD, DDX60L, DEFB131A, DENND1B, DENND3, DGAT2, DGKZ, DGUOK, DHRS9, DHX57, DLC1, DLD, DLG1, DLGAP1, DMXL2, DNA2, DNAAF9, DNAH1, DNAH17, DNAJB1, DNAJC5B, DNAJC6, DOCK10, DOCK2, DOCK4, DOCK8, DOK4, DOP1B, DPF1, DPH5, DRC7, DSN1, DTHD1, DTNBP1, DTX1, DUSP1, DUSP10, DUSP4, DUSP6, DYNC2H1, DYNLT5, DYRK1A, DYSF, EBF4, EBLN1, ECE1, ECHDC1, EDEM1, EDN1, EEA1, EEF2KMT, EEFSEC, EEIG2, EFHB, EFNA5, EFNB2, EFR3A, EGFLAM, EHD2, EHF, EID3, EIF3A, ELMO1, ELOVL5, EMID1, EN1, ENC1, ENG, EPAS1, EPB41L3, EPC1, EPHA6, EPHA7, EPHB3, EPS8L3, ERAP2, ERC1, ERG, ERGIC1, ERICH1, ERMP1, ERN1, ETS1, ETS2, EVL, EVPL, EYA3, F12, F2RL3, F5, FAM107B, FAM110A, FAM117B, FAM124B, FAM151A, FAM181B, FAM184A, FAM20A, FAM241A, FAR1, FAR2, FARSB, FASLG, FBP1, FBRSL1, FBXL18, FBXO15, FBXW8, FCAR, FCER1G, FCGR3A, FCHO2, FCN1, FCRL5, FDX1, FEM1C, FER1L5, FER1L6, FGD4, FGF20, FGF6, FGF7, FGFBP2, FGFR1OP2, FGFR3, FGG, FGGY, FGL1, FGR, FH, FHAD1, FIG4, FILIP1L, FKBP2, FKRP, FLNB, FLT1, FLT3LG, FLVCR1, FLVCR2, FMNL2, FMOD, FNDC1, FNDC3A, FNDC3B, FNIP2, FOS, FOSL2, FOXC1, FOXN1, FOXN2, FOXN3, FOXO3, FOXP1, FOXRED2, FPR1, FPR3, FRAT2, FRMD3, FRMD4B, FTL, FURIN, FXYD4, FYB1, FYN, FYTTD1, G0S2, GAA, GABRB1, GABRG2, GABRR1, GADL1, GALNT12, GALNTL5, GART, GAS1, GAS7, GASK1B, GATA2, GBA3, GBE1, GBP6, GCNT1, GCSAML, GDF15, GDNF, GFI1B, GFOD1, GGA1, GGTLC2, GIMAP7, GJA1, GJC1, GJD3, GLB1L2, GLI2, GLIS1, GLRX, GLRX5, GLT1D1, GM2A, GML, GNA12, GNAT2, GNAT3, GNG2, GNG4, GNS, GOLGA7B, GORASP2, GPCPD1, GPD2, GPR12, GPR161, GPR176, GPR6, GPR84, GPT2, GPX3, GRAMD1B, GRHL2, GRK6, GRK7, GSAP, GSE1, GSK3B, GTF2F2, GTF2H5, GTPBP2, GYPC, H1-7, H2AZ2, H2BC9, H3-3A, HADHB, HAPLN4, HCAR3, HDAC11, HDAC4, HDIP1, HEATR6, HELB, HERC3, HEXB, HIP1, HIPK2, HIVEP3, HK2, HLA-E, HM13, HMBOX1, HMGCR, HMOX1, HNRNPF, HOXA1, HPCAL1, HPS3, HRH1, HRH2, HS3ST1, HS6ST1, HSPB1, HSPB9, HTR5A, HTT, HVCN1, HYCC1, ICAM2, ICOS, ID4, IDH2, IER5, IFI30, IFNAR2, IFNGR1, IFNGR2, IGDCC4, IGF1, IGF2R, IGSF11, IGSF6, IHH, IKZF1, IL10RA, IL12A, IL15, IL18, IL19, IL1A, IL1B, IL1R1, IL1R2, IL1RAP, IL20RA, IL21R, IL22RA2, IL23A, IL2RA, IL4R, IL6R, INHBA, INO80C, INPP5B, INPP5F, INSC, INSIG1, INSM1, INTS1, IPCEF1, IQGAP3, IQSEC1, IRAK2, IRAK3, IRF2, IRX3, ISL2, ISYNA1, ITGA6, ITGAE, ITGAM, ITGB1, ITGB5, ITIH2, ITPK1, ITPKC, ITPRID2, JAM3, JARID2, JPH3, JPT1, KANK1, KAT6B, KAT8, KBTBD12, KCNA2, KCNAB2, KCNE1, KCNE3, KCNH1, KCNIP1, KCNJ15, KCNJ2, KCNJ6, KCNK12, KCNK17, KCNK7, KCNK9, KCNMB4, KCNQ2, KCNV2, KCTD12, KCTD17, KCTD21, KDM1B, KDM2A, KDM8, KHK, KIAA0232, KIAA0319L, KIAA0586, KIAA0930, KIAA1217, KICS2, KIF13B, KIF21B, KIF24, KIF26B, KIF27, KIF9, KIFC1, KITLG, KLF14, KLF4, KLF6, KLF9, KLHDC7B, KLHDC9, KLHL29, KLHL30, KPNB1, KRCC1, KRT36, KRT81, KRTCAP2, KSR1, KYNU, LAMA4, LARP1, LCP2, LDHD, LGALS2, LHFPL2, LHX6, LIAT1, LIF, LILRA5, LILRB1, LILRB2, LILRB4, LIMS1, LIN54, LIPA, LIPN, LMO2, LMO4, LONRF2, LOXL4, LPAR1, LPCAT2, LPIN2, LPP, LRG1, LRP1, LRP5, LRRC18, LRRC25, LRRC27, LRRC75A, LRRC8D, LRRFIP1, LRRK2, LRRTM3, LSM3, LSM4, LTA4H, LTBP4, LTF, LTV1, LYN, LYPLAL1, LYST, LYZL2, MACF1, MACO1, MACROH2A1, MAD2L1, MAF, MAFB, MAL, MAN1C1, MAN2A1, MANBAL, MANF, MAP1LC3B2, MAP2K1, MAP2K6, MAP3K20, MAP3K5, MAP3K7CL, MAP3K8, MAPK1, MAPK13, MAPK3, MAPK8, MARCKS, MARCO, MARK2, MARVELD1, MAS1L, MAT2B, MB, MBD4, MBL2, MBP, MCCD1, MCEMP1, MCF2L2, MCFD2, MCMBP, MCTP1, MCTP2, ME2, MECOM, MED11, MED18, MED29, MED9, MEF2C, MEF2D, MEGF9, MEIS3, MEPE, MESP2, METTL6, METTL9, MEX3C, MFAP4, MGAT5, MGLL, MGMT, MGST2, MICAL2, MICALL2, MICU1, MIIP, MINK1, MIS18BP1, MKI67, MKNK1, MME, MMP19, MMP27, MMP28, MNT, MPEG1, MPG, MPHOSPH6, MPP7, MRAS, MRPL11, MRPS10, MRTFA, MRTFB, MS4A4A, MSANTD1, MSI2, MSR1, MSRA, MTF1, MTFR2, MTHFS, MTMR3, MTSS1, MTURN, MTX1, MUSK, MX1, MYADM, MYB, MYCL, MYEOV, MYH16, MYH9, MYO1F, MYO5C, MYO7A, MYO9B, MYOF, MYRFL, N4BP1, NAA11, NAA20, NACC2, NAIF1, NAMPT, NCF2, NCK2, NCOA3, NCOR2, NCR1, NCSTN, NDEL1, NDRG1, NDUFAF1, NDUFB9, NDUFV2, NEDD1, NEDD4L, NEDD9, NEU3, NFATC2, NFATC3, NFIB, NFKBIZ, NFXL1, NICN1, NIPAL4, NLN, NLRC4, NLRP3, NMNAT2, NMT1, NOBOX, NOCT, NOD2, NOM1, NPC1, NPTX2, NPW, NPY, NR2C1, NR3C1, NR4A1, NREP, NRF1, NRG1, NRIP1, NRP2, NRXN3, NSG2, NSL1, NSMCE1, NSMCE2, NSUN7, NTMT1, NTPCR, NTRK2, NUAK2, NUBP1, NUDT19, NUFIP1, NUGGC, NUP42, NUPR1, NUTM2A, NXF1, OAT, OAZ2, OCA2, ODF1, OGDH, OGFRL1, OIT3, OLFM2, OLFML2A, OLIG2, OPCML, OPRM1, OR2B11, OR52K1, OR52W1, OR8G5, OR9A4, OSBPL11, OSBPL2, OSBPL9, OSGIN1, OSGIN2, OSR1, OTOL1, OTULINL, OXSR1, P2RX3, P2RX4, P2RX7, P2RY1, P2RY12, P2RY13, P2RY6, PABPC3, PACS1, PACSIN2, PADI4, PAG1, PAK1, PANK1, PAPSS2, PARD3B, PARP12, PBX1, PCCA, PCDH12, PCDHGC5, PCK2, PCNX1, PCNX2, PCSK1, PCSK5, PDE11A, PDE4B, PDE6H, PDE7B, PDGFB, PDGFRB, PDK4, PDLIM5, PDPK1, PDXK, PDYN, PECAM1, PELI1, PELI2, PEX13, PEX14, PEX5L, PFDN1, PFKFB3, PFKFB4, PGBDF, PGPEP1L, PGS1, PHACTR2, PHAF1, PHF19, PHF3, PHLDA1, PHLDB2, PHLPP1, PI16, PI4K2A, PID1, PIGV, PIK3C2B, PIK3CD, PIK3CG, PIK3IP1, PIK3R3, PILRA, PIM1, PITPNA, PIWIL4, PKD1L1, PKDCC, PKHD1, PKIB, PKIG, PLAAT3, PLAC9, PLAUR, PLB1, PLCB1, PLCL2, PLD3, PLD6, PLEKHA5, PLEKHG3, PLEKHG5, PLEKHM2, PLEKHO2, PLIN2, PLPP3, PLXDC2, PLXNA1, PLXNC1, PLXND1, PNMA2, PNMA8B, PNPLA1, POC1A, POMC, POMGNT2, POMP, POU5F1B, PPARG, PPCDC, PPFIBP2, PPIF, PPP1CB, PPP1R16B, PPP1R17, PPP1R21, PPP1R3E, PPP1R3G, PPP2CA, PPP2R2A, PPP4R3A, PPT1, PRAM1, PRDM1, PRDM11, PREX1, PRKAG2, PRKAG3, PRKAR1A, PRKCE, PRKCH, PRKD3, PRMT7, PROC, PROK2, PRPF38A, PRSS1, PRSS12, PRSS3, PSAP, PSD3, PSME3IP1, PSTPIP1, PTAFR, PTCD2, PTEN, PTGER2, PTGES, PTGIS, PTGS2, PTP4A2, PTPN1, PTPN2, PTPRE, PTPRJ, PTPRO, PTRH2, PXN, RAB10, RAB11FIP4, RAB1A, RAB27B, RAB31, RAB32, RAB37, RAB39A, RAB3C, RAB7A, RAB8B, RACGAP1, RAD51AP2, RANBP3, RANBP6, RAP1B, RAP1GDS1, RAP2B, RAPGEF1, RAPGEF2, RARA, RASA2, RASA3, RASGEF1A, RASSF2, RASSF5, RBKS, RBM43, RBM47, RBMS1, RBP7, RBPJ, RD3, RD3L, REEP3, RELCH, RELL1, RELT, REPS1, RESF1, RET, RETN, REV1, RFT1, RFX2, RFX8, RGL3, RGMA, RGPD3, RGS2, RGS9, RGSL1, RHBDD1, RHBDD2, RHBDF2, RHCE, RHO, RHOB, RHOBTB2, RHOD, RHOU, RIBC2, RILPL2, RIMS2, RIN2, RIN3, RIOX2, RIPK4, RMP64, RNASE1, RNASE4, RNF11, RNF125, RNF126, RNF13, RNF135, RNF144A, RNF144B, RNF145, RNF17, RNF185, RNF187, RNF19B, RNF220, RNF25, RNF38, RNF7, RPEL1, RPF1, RPL13, RPL27, RPP14, RPS13, RPS29, RPS6KA2, RPS6KA5, RREB1, RSBN1L, RSPO2, RTN1, RUFY3, RUFY4, RUNX1, RUSC2, RXRA, RYBP, RYK, S100A10, S100A9, S1PR3, S1PR4, SAC3D1, SAMD15, SAMD5, SAR1A, SARDH, SART3, SASH1, SAT2, SBF1, SBF2, SCAP, SCARB1, SCARB2, SCART1, SCG2, SCG5, SCIMP, SDC1, SDC2, SDHB, SEC62, SEMA3A, SEMA3C, SEMA4A, SEMA4D, SEMA4F, SEMA5B, SEMA6D, SERINC5, SERPINA1, SERPINB2, SESN3, SF3B4, SFMBT2, SFTPB, SFXN5, SGK1, SGK3, SH2D4B, SH3BP2, SH3BP4, SH3BP5, SH3PXD2B, SH3TC1, SH3TC2, SHE, SHH, SHOC1, SIAH1, SIAH3, SIGLEC1, SIGLEC10, SIGLEC14, SINHCAF, SIPA1L2, SIPA1L3, SIRPA, SIRPB1, SIRPD, SKAP2, SLA, SLAIN2, SLAMF6, SLC11A1, SLC14A2, SLC15A3, SLC15A4, SLC15A5, SLC16A10, SLC16A3, SLC16A7, SLC17A3, SLC17A5, SLC1A2, SLC1A3, SLC24A4, SLC25A19, SLC25A32, SLC25A37, SLC25A38, SLC25A39, SLC26A8, SLC28A3, SLC2A14, SLC2A3, SLC2A6, SLC2A9, SLC30A8, SLC31A2, SLC35E2B, SLC35F6, SLC37A3, SLC38A4, SLC38A6, SLC38A8, SLC39A10, SLC39A8, SLC41A2, SLC43A2, SLC44A1, SLC45A4, SLC46A2, SLC49A3, SLC49A4, SLC4A8, SLC60A2, SLC6A6, SLC7A7, SLC7A8, SLC8A1, SLC8B1, SLC9A1, SLC9A8, SLCO2B1, SLFN11, SLFN5, SLPI, SMAD3, SMAD6, SMAP2, SMARCA2, SMIM24, SMPDL3A, SMURF2, SMYD2, SNAI1, SNAI2, SNAPC3, SNN, SNRK, SNTB1, SNTB2, SNX1, SNX29, SNX30, SNX9, SOAT1, SOCS1, SOCS3, SORL1, SORT1, SOS1, SOWAHC, SP3, SPA17, SPAG6, SPAG9, SPATA16, SPATA19, SPATA6, SPATS1, SPG11, SPHK2, SPIDR, SPIN1, SPINK2, SPMIP2, SPMIP3, SPOCK2, SPRN, SPRY1, SPTA1, SPTBN1, SPTLC1, SPTLC2, SPTSSA, SQOR, SRC, SRGAP1, SRGAP2, SRGN, SRI, SRSF5, SSH1, SSPN, SSR1, ST14, ST18, ST3GAL4, ST6GALNAC2, ST8SIA1, ST8SIA6, STARD9, STAT1, STAT3, STAT5A, STEAP4, STIM2, STIMATE-MUSTN1, STK10, STK24, STK38L, STK39, STPG4, STX11, STX12, STX2, STX3, SULF2, SUOX, SUPT3H, SUSD1, SUSD2, SUSD6, SVIL, SWAP70, SYNE2, SYNGR2, SYNJ2, SYTL2, SYTL3, TAAR1, TAB2, TACC3, TAFA2, TANGO6, TAOK3, TARP, TASP1, TBC1D1, TBC1D10A, TBC1D2, TBC1D5, TBC1D8, TBC1D9, TBXAS1, TBXT, TCF12, TCF7L2, TCP11L1, TDP2, TEK, TENT5C, TERF2IP, TET2, TEX30, TFDP2, TFIP11, TGFA, TGFBI, TGFBR2, TGFBRAP1, TGM2, TGM3, THADA, THEM4, THEMIS2, THOC1, TIFAB, TIPARP, TJP2, TLE3, TLK2, TLL1, TLNRD1, TLR2, TLR5, TM4SF4, TM9SF3, TMC1, TMC3, TMCC1, TMED10, TMEM100, TMEM101, TMEM131L, TMEM170B, TMEM185B, TMEM230, TMEM244, TMEM252, TMEM26, TMEM260, TMEM39A, TMEM45A, TMEM86A, TMEM87B, TMEM91, TMIE, TMIGD1, TMPRSS13, TMT1B, TNFAIP2, TNFAIP6, TNFRSF10D, TNFRSF1A, TNFSF18, TNFSF4, TNFSF8, TNIP1, TNPO1, TNR, TNRC6B, TNS3, TOGARAM2, TOP3B, TOR2A, TOX, TP53BP2, TP53I11, TPCN1, TPD52L2, TPO, TPST1, TRAF3, TRAF3IP3, TRAP1, TREM1, TREML1, TRERF1, TRH, TRIB1, TRIB2, TRIB3, TRIM25, TRIP4, TRIQK, TRIT1, TRPS1, TRPV4, TSEN2, TSPAN14, TSPAN16, TSPAN2, TSPO, TSPYL5, TTC39B, TTLL4, TUT7, TXNDC11, TXNDC2, TYRO3, UBAP1, UBASH3B, UBE2J1, UBE2R2, UBE2V1, UBL3, UBP1, UBXN2B, UCP3, ULK1, UMODL1, UNC45A, UPF2, UPK3B, URI1, USP22, USP3, USP36, USP4, USP50, USP6NL, USP8, VAMP3, VAPA, VCAN, VCPIP1, VDAC2, VEGFA, VEPH1, VIP, VNN1, VPREB1, VPS18, VPS37B, VPS37C, VPS4A, VPS53, VRK2, VSIR, VSTM2B, VSX2, VTI1B, VWA3B, WASF1, WBP1L, WDFY2, WDFY4, WDR25, WDR70, WDR88, WDSUB1, WFS1, WIPF1, WLS, WNT10A, WNT11, WT1, WWC1, XCR1, XPO6, XYLT1, YES1, YIPF4, ZBTB38, ZBTB7A, ZBTB7B, ZCCHC2, ZCCHC8, ZCWPW2, ZDHHC14, ZDHHC20, ZDHHC22, ZDHHC7, ZFAND5, ZFAT, ZFHX3, ZFP36L1, ZFR, ZMIZ1, ZMYND8, ZNF219, ZNF331, ZNF365, ZNF438, ZNF444, ZNF519, ZNF532, ZNF574, ZNF688, ZNF718, ZNF732, ZNF750, ZNF76, ZNF770, ZNF774, ZNF831, ZNRF2, ZNRF3, ZP3, ZXDC

Column: 41586_2026_10703_MOESM3_ESM.xlsx-ST9-Unnamed_51
Genes (1724): A2ML1, A4GALT, AADAT, AAK1, AAR2, ABCA1, ABCA13, ABCB10, ABCC1, ABCC2, ABCC4, ABCC6, ABHD11, ABHD12B, ABHD2, ABHD4, ABI1, ABI3BP, ABO, ABTB1, ABTB2, ABTB3, ACAP2, ACCS, ACKR5, ACOT13, ACOX3, ACSF3, ACTL7B, ACTL9, ACTN4, ACTR3, ACTR3C, ADAM11, ADAM18, ADAM19, ADAMDEC1, ADAMTS1, ADAMTS15, ADAMTS3, ADAMTSL1, ADAR, ADCY7, ADGRA3, ADGRE1, ADGRF1, ADGRL4, ADGRV1, ADI1, ADORA2A, ADRA2A, ADRB1, ADRB2, ADRM1, ADSL, ADTRP, AEBP2, AGPAT2, AGR3, AGTR1, AHR, AKAIN1, AKAP12, AKIRIN2, AKNA, ALDH4A1, ALKAL2, ALOX12, ALS2, ALX1, AMBN, AMBRA1, AMD1, AMIGO3, AMN, AMPD3, ANGPT2, ANK3, ANKFY1, ANKH, ANKIB1, ANKLE2, ANKRD22, ANKRD27, ANKRD33B, ANKRD39, ANKRD46, ANKRD50, ANKRD55, ANKRD6, ANKRD61, ANTXR2, ANXA13, AP2A2, APBA2, APBB1IP, APCDD1, APELA, APLF, APLP2, APOBEC2, APOD, AREL1, ARFGAP3, ARG1, ARHGAP1, ARHGAP15, ARHGAP18, ARHGAP20, ARHGAP24, ARHGEF7, ARID4B, ARL14EPL, ARL4A, ARL6IP4, ARL8B, ARMC7, ARMC8, ARMC9, ARNT, ARPP21, ARRB2, ASB3, ASB8, ASCC2, ASCC3, ASIC1, ASNS, ASPH, ATF6B, ATF7IP, ATG10, ATL2, ATOH1, ATOH8, ATP10A, ATP10D, ATP5MG, ATP5PO, ATP6V0A2, ATP8A1, ATP8A2, ATPAF1, ATXN1, AUTS2, AVEN, AXIN1, B3GLCT, B3GNT2, B3GNT6, B3GNT7, B4GALT6, BAIAP2L2, BAK1, BANF2, BANK1, BATF3, BAZ1B, BBS2, BCAR3, BCAT1, BCKDHB, BCL2, BCL6, BHLHA9, BHLHE23, BHLHE41, BIRC2, BIRC3, BLZF1, BMP2, BMP6, BNC2, BNIP3, BOLA3, BORA, BORCS5, BPTF, BRCA2, BRI3, BRME1, BRMS1L, BRPF1, BTBD3, BTLA, C10orf105, C10orf67, C11orf21, C11orf86, C11orf87, C12orf42, C16orf78, C1QTNF7, C1orf174, C21orf58, C2CD2, C2orf42, C7orf25, C7orf33, C8orf34, C8orf44-SGK3, C8orf48, C9orf72, C9orf85, CA5A, CA8, CACNA1D, CACNB4, CACUL1, CALCB, CALCRL, CALM1, CAMK2G, CAP1, CAPN13, CAPN14, CAPZA3, CARD10, CARS1, CATSPERB, CAV2, CAVIN2, CBFA2T3, CBLB, CCDC117, CCDC12, CCDC179, CCDC57, CCDC83, CCDC9, CCDC91, CCL23, CCL25, CCM2, CCN4, CCNA1, CCNG1, CCNG2, CCR3, CCR6, CCSER2, CCT6B, CD160, CD200R1L, CD226, CD28, CD2AP, CD44, CD47, CD53, CD7, CD82, CDC42SE2, CDIP1, CDK2AP1, CDK5RAP2, CDK8, CDKL4, CDKN1B, CDKN2B, CDPF1, CDRT15, CDYL, CEBPD, CEBPG, CEL, CELF1, CELF2, CELF4, CELSR1, CEMIP2, CEP350, CEP41, CEP43, CEP63, CEP78, CEP83, CERK, CERKL, CFAP161, CFAP20DC, CFAP410, CFAP95, CFLAR, CHAC2, CHN2, CHODL, CHRM5, CHRNA6, CHRNB3, CHST11, CHST12, CHSY1, CHURC1-FNTB, CIBAR2, CITED2, CKMT2, CLCA1, CLCNKB, CLDN1, CLECL1, CLIC4, CLIC5, CLIP2, CLNK, CLSTN1, CLVS2, CMKLR1, CMTM1, CMTM2, CMTM4, CNBD1, CNOT2, CNR2, CNTLN, CNTNAP5, COA5, COL21A1, COL23A1, COL26A1, COLEC12, COMMD1, COMMD8, COPS5, COX7C, CPB1, CPLANE1, CPM, CPNE8, CPQ, CREB1, CREB5, CREBBP, CRHBP, CRIM1, CRIPT, CRTAM, CRYGD, CRYZ, CSE1L, CSF2RB, CSF3R, CSGALNACT1, CSMD1, CSMD3, CSNK1G3, CTDP1, CTNNB1, CTNND2, CTNS, CTSW, CTXN3, CUL1, CX3CR1, CXCL3, CXCR4, CXCR5, CXXC1, CYB5R4, CYBRD1, CYP27C1, CYRIA, CYSTM1, CYTL1, CYYR1, DAB2IP, DAD1, DAG1, DAGLB, DAOA, DAP, DARS1, DBF4, DBI, DCC, DCK, DCLRE1B, DCN, DCT, DCTN6, DCUN1D1, DDC, DDIAS, DDO, DDX10, DDX18, DDX60, DEFA5, DEK, DENND2D, DENND4A, DENND5B, DENND6A, DGAT2, DGKB, DGKH, DHRS7B, DHRS9, DHTKD1, DHX15, DHX35, DIP2B, DIPK1A, DIPK2A, DLC1, DLD, DLG2, DLGAP2, DNAAF10, DNAH11, DNAI2, DNAJB12, DNAJB6, DNAJC18, DNAJC5B, DNAJC6, DNAJC9, DNM1L, DOCK5, DOCK7, DOCK9, DOK3, DPAGT1, DPF2, DPP6, DSCAML1, DSTN, DTHD1, DTNBP1, DUOX2, DUSP10, DUSP16, DUSP26, DUSP5, DUSP6, DYNC1H1, DYNC2H1, DYNLT5, DYRK1A, DYSF, E2F3, EBLN2, ECHDC1, ECM1, EEF1A1, EEIG1, EEIG2, EFCAB6, EFEMP2, EFNB2, EFR3A, EGFL7, EIF2AK1, EIF2S2, EIF3M, ELAPOR1, ELL, ELMO1, ELOVL6, EMB, EMCN, EMID1, EMILIN3, EMP1, ENG, EP400, EPB41, EPC2, EPCIP, EPHA4, EPHA6, EPHB1, EPHB6, EPS15, EPS8L3, ERAP1, ERG, ERGIC1, ERI2, ERMAP, ESD, ESPNL, ETNK1, ETS2, ETV5, ETV6, EVA1C, EXOC5, EXT1, EXTL3, EZH2, FAAP20, FAM107B, FAM114A2, FAM117A, FAM133B, FAM167A, FAM177B, FAM184A, FAM187B, FAM219A, FAM234B, FAM241A, FAM24A, FAM78A, FAM8A1, FAR2, FAT4, FBLN5, FBXL13, FBXO10, FBXO15, FBXO38, FBXO42, FBXW8, FCRL5, FCRLB, FDFT1, FECH, FER, FERD3L, FEZ2, FGD4, FGD5, FGF7, FHDC1, FHIT, FHOD3, FILIP1L, FLI1, FLRT2, FLT3, FMO1, FMO5, FNDC3A, FNDC3B, FOSL2, FOXI1, FOXK1, FOXN2, FOXO1, FOXP1, FOXP2, FRMD4B, FRMPD1, FRRS1, FSCN2, FSD1L, FSD2, FTH1, FUBP1, FUS, FYB1, FZD2, GABRG2, GADD45A, GADD45G, GALC, GALK2, GALM, GALNT10, GALNT11, GALNT5, GALNT7, GALNT9, GALNTL6, GAPT, GARIN4, GAS7, GATAD1, GATD3, GATM, GBA1, GBE1, GBP4, GCC2, GCLM, GFI1, GFI1B, GFRA1, GHSR, GIMAP4, GIMD1, GJA1, GJD4, GLG1, GLIPR1, GLIS1, GLIS3, GLMN, GLRA3, GLT1D1, GLYAT, GLYATL3, GMCL1, GMDS, GMPR, GNA14, GNAI1, GNAQ, GNLY, GNPDA1, GOLGA3, GOLGA6L7, GOLGB1, GOLIM4, GOPC, GOT2, GP1BB, GPBAR1, GPC1, GPCPD1, GPD2, GPM6A, GPR141, GPR18, GPR35, GPR65, GPX2, GRAMD1B, GRAMD2B, GRHL3, GRID2IP, GRIFIN, GRM3, GRSF1, GSE1, GSG1, GSG1L, GSTM2, GSX2, GTF2A1, GTF3C5, GUCA1C, GYPC, GYS2, H2AZ2, H2BC5, HADHB, HAND2, HAUS8, HBD, HBE1, HBS1L, HCK, HCLS1, HDAC9, HDC, HDDC2, HECTD1, HECTD4, HEG1, HELZ, HENMT1, HERC1, HERPUD2, HES4, HES6, HGF, HHAT, HHEX, HK2, HLA-C, HLA-E, HMGA1, HMGB1, HMGB2, HMGCL, HMGCR, HMGN3, HMOX2, HNRNPD, HNRNPLL, HOXA9, HPGDS, HSBP1L1, HSCB, HSD17B12, HSD17B4, HSD3B7, HSH2D, HSPA13, HSPD1, HTR1F, HTR2A, HTR7, HTRA4, IBTK, ICAM2, ICAM5, IDH2, IDO1, IFITM3, IFNA14, IFNGR2, IFNK, IFRD1, IFT140, IGLL1, IGSF10, IKZF1, IKZF2, IL10RA, IL19, IL1B, IL1RAP, IL20RB, IL23R, IL33R, IL37, IL5RA, ILDR1, ILDR2, ILK, ILKAP, INCENP, ING2, INHBC, INSL6, INSR, INTS1, INTS13, IPCEF1, IQCK, IQGAP2, IQSEC1, IRF1, IRX1, ISCA1, ITGA2B, ITGA4, ITGA6, ITGB1BP1, ITGB3, ITGBL1, ITPKA, ITPKB, ITSN1, IYD, JADE1, JAK3, JAKMIP2, JARID2, JMJD1C, JSRP1, KAT6A, KAT6B, KATNIP, KAZN, KBTBD8, KCMF1, KCNA7, KCNE4, KCNG2, KCNIP1, KCNJ12, KCNK7, KCTD13, KCTD7, KDM4A, KDM4C, KDM8, KHDRBS2, KIAA0040, KIAA0232, KIAA0319, KIAA0408, KIAA0513, KIAA1217, KIAA1614, KIF16B, KIF2A, KIF5C, KIFAP3, KIN, KIT, KIZ, KL, KLF6, KLHDC1, KLHL23, KLHL25, KLHL33, KLHL8, KMT2A, KMT2E, KMT5A, KPNA4, KRTAP5-11, KYAT3, LAMP5, LAPTM4A, LAT2, LATS1, LAX1, LCA5L, LCN15, LCORL, LCP1, LCP2, LDB1, LDHA, LDHB, LDLRAD4, LEMD3, LGALS12, LGMN, LGR5, LGSN, LHX2, LIG3, LIMD1, LIMS1, LINGO1, LMBR1, LMNB1, LMO2, LOC728743, LONRF1, LOXL1, LPAR3, LPGAT1, LRIF1, LRIG1, LRP12, LRP1B, LRR1, LRRC17, LRRC7, LRRK1, LRRTM4, LRSAM1, LSG1, LSM1, LSM8, LTA, LTA4H, LTC4S, LXN, LY6H, LY96, LYSMD4, LYZL2, MACF1, MACROD2, MACROH2A1, MAF, MAK, MAN1A1, MAN2A2, MAP2K3, MAP3K19, MAP3K6, MAP3K7, MAP3K8, MAP4K3, MAP4K5, MAPK10, MAPK14, MAPKAPK2, MAPRE1, MARCO, MARK3, MAST2, MATCAP2, MBD2, MBL2, MBNL1, MBOAT1, MC4R, MCM8, MCTP1, MCTP2, MDC1, MDFI, MDFIC, MDN1, MECOM, MED13L, MED4, MEF2C, MEOX1, MEST, MET, METTL4, MEX3C, MFAP3L, MFF, MFSD12, MFSD2B, MFSD6, MGAT3, MGAT4A, MGAT4C, MGLL, MGRN1, MGST2, MICAL2, MICAL3, MIEF1, MIS18BP1, MKRN3, MLEC, MLXIP, MMP17, MMP24, MMP7, MMUT, MNS1, MOK, MPG, MPPE1, MPPED1, MPZL1, MRAP2, MREG, MRM1, MRO, MRPL16, MRPL19, MRPS28, MRTFA, MS4A13, MSL2, MSR1, MTAP, MTFR2, MTHFD1L, MTMR10, MTMR6, MTSS1, MTURN, MTUS2, MXD3, MYB, MYCBP2, MYCN, MYO15B, MYO18B, MYO1B, MYO1H, MYOM1, NAA50, NABP1, NANOS1, NAP1L4, NAPB, NAPEPLD, NAT10, NAV1, NBAS, NBEA, NBN, NCF1, NCK1, NCOA3, NCOA7, NDEL1, NDST3, NDUFAF6, NEB, NECTIN1, NEDD4L, NEDD9, NEGR1, NEK1, NEURL4, NEUROD1, NFATC1, NFKB1, NFKBIA, NFRKB, NFX1, NFYB, NIM1K, NIPSNAP3B, NKD1, NME2, NME6, NME7, NNMT, NOTCH1, NOX3, NPAS3, NPBWR1, NPC1, NPFFR1, NPL, NPR3, NPTX2, NR2F2, NRCAM, NRDE2, NRIP1, NRP2, NUBPL, NUCB2, NUDT16L1, NUGGC, NUMB, NUP153, NUP210L, NUP214, NUP50, NUP93, NUTM2B, NXPE2, NXT1, OAZ1, ODAPH, OGDH, OMA1, OPCML, OPRK1, OPRM1, OR2AG2, OR2C3, OR52D1, OR52N2, ORAI1, ORAI2, OSBPL5, OSBPL6, OSBPL8, OTOP1, OTUD4, OTULINL, OVCH1, P2RX4, P2RX5, P2RY1, P3H2, P4HA3, PABPC3, PACC1, PACRG, PACRGL, PACSIN2, PAG1, PAPOLA, PAPSS1, PARD3, PARP11, PARP4, PARP8, PATZ1, PAX6, PCCA, PCDH10, PCDH12, PCDHGC5, PCED1A, PCGF3, PCLAF, PCMTD1, PCNX1, PCNX4, PCSK6, PDCD5, PDCD6IP, PDE3A, PDE4B, PDE4D, PDE6B, PDE7A, PDGFC, PDIA2, PDIK1L, PDLIM5, PELO, PEX39, PEX5L, PFKP, PGAP1, PGBD2, PGBD3, PGLYRP4, PGPEP1L, PHC2, PHF14, PHF3, PHGDH, PHKB, PHLDA3, PHLPP1, PI4KA, PICALM, PIEZO1, PIF1, PIGM, PIGV, PIK3AP1, PIK3CD, PIK3R1, PIK3R4, PIP5K1B, PITPNC1, PKHD1, PKIG, PKP2, PLA2G5, PLAAT2, PLAAT5, PLAGL1, PLCB1, PLCH1, PLD1, PLEK, PLEKHA3, PLEKHA5, PLEKHF2, PLEKHG3, PLEKHM3, PLEKHO1, PLIN2, PLPP1, PLPP7, PLTP, PLXDC2, PLXNA4, PLXNC1, PM20D2, PMAIP1, PNLDC1, PNPLA8, PNRC1, POFUT2, POLL, POLM, POU2AF2, POU4F1, PP2D1, PPCDC, PPDPFL, PPEF2, PPFIA4, PPHLN1, PPIF, PPM1A, PPM1L, PPP1CB, PPP1R16B, PPP1R2B, PPP2R2D, PPP4R1, PRAM1, PRDM1, PRDM2, PRDM5, PRDM6, PRDX3, PREX1, PRG4, PRICKLE1, PRIMPOL, PRKAA1, PRKAB1, PRKACG, PRKCB, PRKCD, PRKCH, PRKG1, PRKG2, PRM1, PRMT2, PRMT2IP, PROX2, PROZ, PRPF40A, PRR18, PRR5L, PRRC1, PRSS1, PSAT1, PSMA1, PSMA8, PSMC2, PSME4, PSTPIP2, PTAFR, PTBP2, PTCHD3, PTDSS1, PTEN, PTGDR, PTGER4, PTH, PTH1R, PTH2R, PTK2B, PTPN12, PTPRD, PTPRE, PTPRF, PTPRN2, PURB, PWP1, PXDNL, PYHIN1, QKI, QRICH2, QSER1, QSOX2, QTGAL, QTMAN, R3HCC1L, RAB14, RAB18, RAB1A, RAB30, RAB31, RAB32, RAB3D, RAB5B, RABGAP1L, RABGEF1, RAD51B, RAD52, RAE1, RALB, RALGAPA2, RAMP1, RAMP3, RANBP10, RANBP3L, RAP1A, RAPGEF6, RAPH1, RASA2, RASA3, RASEF, RASGEF1A, RASGRP3, RASSF1, RASSF10, RASSF2, RASSF3, RAVER2, RB1CC1, RBBP5, RBM14-RBM4, RBM26, RBSN, RCBTB1, RCBTB2, RCN1, RDH14, REEP3, REG1B, RERE, RETNLB, REV1, RFC1, RFESD, RFK, RFPL1, RFX2, RGS10, RGS18, RHOB, RHOBTB1, RHOH, RHOQ, RIC3, RIN3, RINL, RIT2, RMC1, RMDN3, RNASE1, RNF111, RNF121, RNF122, RNF130, RNF144A, RNF144B, RNF152, RNF175, RNF187, RNF19A, RNF220, RNLS, ROR1, RPE, RPE65, RPL39L, RPLP1, RPN1, RPS6KA2, RRBP1, RREB1, RRM1, RSAD2, RSPH1, RSU1, RTF2, RTN4, RUFY1, RUFY3, RUFY4, RUNX1, RUNX2, RUSC2, RXRA, RXYLT1, RYBP, RYR3, S100A6, S100Z, SAMD15, SANBR, SAP30, SAR1A, SAXO1, SAXO6, SCAF8, SCCPDH, SCFD1, SCGB1A1, SCHIP1, SCIN, SEMA6D, SENP6, SERINC5, SERP2, SERPINA4, SERPING1, SERPINH1, SERTAD2, SESN1, SFT2D1, SGK1, SGMS1, SH3GL2, SHB, SHD, SHE, SHH, SHLD1, SIGLEC8, SIL1, SIPA1L2, SIPA1L3, SIRPG, SIVA1, SIX2, SKOR1, SLA, SLA2, SLC12A6, SLC12A7, SLC14A2, SLC15A4, SLC15A5, SLC17A9, SLC1A1, SLC1A3, SLC22A11, SLC22A13, SLC24A2, SLC25A19, SLC25A25, SLC25A26, SLC25A30, SLC25A52, SLC27A6, SLC28A3, SLC30A7, SLC37A1, SLC38A11, SLC39A10, SLC39A3, SLC39A4, SLC39A8, SLC40A1, SLC47A1, SLC4A1, SLC4A4, SLC60A2, SLC6A13, SLC75A1, SLC7A10, SLC7A14, SLC8A1, SLC9A1, SLC9A2, SLC9A8, SLC9B2, SLC9D1, SLCO5A1, SLITRK6, SLK, SLX9, SMAD3, SMAP2, SMARCA2, SMARCAL1, SMARCC1, SMIM15, SMIM21, SMIM23, SMOX, SMYD3, SNAP23, SNRPF, SNTG1, SNX29, SNX7, SOD1, SORCS1, SORD, SORL1, SOS1, SOX6, SP100, SP3, SP4, SP7, SPAG1, SPATA46, SPATS2, SPMIP2, SPN, SPNS2, SPOCD1, SPOPL, SPPL3, SPRED2, SPRING1, SPRY1, SPRY2, SPSB4, SPTBN2, SPTY2D1, SRR, SRRM1, SRSF12, SSBP2, SSBP3, SSH1, SSPN, SSR1, SSTR1, ST18, ST3GAL4, ST3GAL5, ST6GAL1, ST6GALNAC3, ST8SIA1, STAG1, STAG3, STAM, STAP1, STAU2, STBD1, STIM2, STK10, STK11, STK17A, STK24, STK38L, STK39, STK4, STN1, STOM, STOX2, STRA8, STRAP, STRBP, STT3B, STX3, SUB1, SUCLG1, SUCLG2, SUCNR1, SUCO, SULT1E1, SUMF1, SUMO4, SUPT20H, SUPT3H, SUSD1, SUSD2, SV2C, SVOPL, SWAP70, SYK, SYT17, TAAR5, TAB2, TAF4B, TAGAP, TAOK3, TAPT1, TARBP1, TARS1, TASOR, TASP1, TATDN1, TBC1D14, TBC1D2B, TBC1D32, TBC1D5, TBL1XR1, TBXAS1, TCEA2, TCF7L1, TCF7L2, TCTN2, TEC, TENT4A, TENT5A, TENT5C, TESC, TEX30, TFCP2, TFCP2L1, TFF3, TGFBR1, TGFBRAP1, THEMIS, THOC1, THSD1, TIAM1, TIPARP, TKT, TLE1, TLK1, TLR10, TM2D3, TM7SF3, TMCC2, TMEM106B, TMEM123, TMEM135, TMEM141, TMEM154, TMEM178A, TMEM18, TMEM182, TMEM192, TMEM212, TMEM260, TMEM273, TMEM40, TMEM41B, TMEM62, TMEM72, TMEM74, TMEM88, TMEM91, TMPPE, TMPRSS3, TMPRSS9, TMT1A, TNFAIP8, TNFRSF10D, TNFRSF11B, TNFRSF21, TNFSF11, TNFSF15, TNIK, TNIP2, TNNT3, TNPO1, TNRC6B, TNS3, TOP1, TOP1MT, TOPBP1, TOX, TP53AIP1, TP53BP2, TP53INP1, TPCN2, TPK1, TPM3, TPST2, TRAF3, TRAF3IP2, TRAP1, TRAPPC8, TRHDE, TRIM2, TRIM22, TRIM24, TRIM33, TRIM54, TRIM71, TRIM8, TRIO, TRIP13, TRIP4, TRIQK, TRMT9B, TRPM2, TRPS1, TSC22D1, TSGA10IP, TSHR, TSHZ2, TSHZ3, TSN, TSPAN18, TSPAN32, TSPAN5, TXNDC11, TXNDC2, TXNDC8, TYW1, TYW5, UBE2K, UBE2L3, UBE3D, UBL4B, UBP1, UBR2, UBR4, UBXN7, UCP3, UFM1, UGP2, UGT2B11, UGT2B15, UGT2B28, UGT3A2, UNC13D, UPB1, USP25, USP33, USP42, USP44, USP48, USPL1, UST, UTP14C, UTRN, VAMP3, VAPA, VARS2, VAV2, VCAM1, VCL, VDAC2, VEGFC, VGLL4, VHL, VKORC1L1, VPREB1, VPS13C, VPS35L, VPS41, VRK2, VSX1, VTA1, WASF1, WASF2, WDR1, WDR11, WDR45B, WDR81, WEE1, WFS1, WHRN, WNT4, WRNIP1, WWOX, XKR9, XPA, XPO7, XRCC2, XRN1, XXYLT1, XYLT1, YAF2, YARS1, YIPF5, YPEL1, YPEL2, YPEL4, YTHDC1, YWHAQ, ZAP70, ZBTB10, ZBTB16, ZBTB2, ZBTB20, ZBTB24, ZBTB35, ZBTB9, ZC3H18, ZC3H6, ZC3HAV1, ZCCHC2, ZCCHC4, ZDHHC13, ZDHHC20, ZDHHC21, ZDHHC6, ZDHHC7, ZFAND3, ZFAT, ZFHX3, ZFP36L1, ZFPM2, ZFYVE28, ZMAT3, ZNF217, ZNF394, ZNF438, ZNF444, ZNF516, ZNF521, ZNF589, ZNF608, ZNF621, ZNF687, ZNF80, ZNF804A, ZNF852, ZNRF1, ZSCAN10, ZSWIM6, ZWINT
